Paper: PMC7190832
Gene lists read by software from the paper's tables and supplementary files (Rummagene). Names were converted to human gene symbols, whatever the organism studied; row order is not kept.

Column: 41467_2020_16017_MOESM26_ESM.xlsx-Figure_4-Unnamed_0
Genes (10): SPOCK2 PRLHR HOXA3 CLIC6 HOXC4 OSR1 CYP26B1 CYP26A1 IGFBP6 HOXA1

Column: 41467_2020_16017_MOESM26_ESM.xlsx-Suppl_Fig_7-Unnamed_0
Genes (13): RARA HOXA3 KDM1A RXRB GCG HOXC4 RXRG RXRA RARG RARB SST HOXA1 INS
